Paper: PMC10351985
Source: Rummagene, which extracts columns of genes from supplementary tables. Genes are given as human symbols even where the study used another organism, and not in the table's order.

Column: Table_1.xlsx-Supplementary_Table_1-whole_exons
Caption: which covers ~ 1.5 Mbp of the genome and targets 1,021 cancer-related genes ( **Supplementary Table 1**)  Click here for additional data file
Genes (119): ABCA13, ABL1, ACTG1, AFF3, ALK, ANKRD30A, ARAF, ARHGAP29, ASXL2, ATM, AURKB, BCL11A, BCOR, BIRC2, BTLA, CACNA1D, CBR1, CD33, CDC73, CDKN2B, CHD3, CKS1B, CNTN5, CPS1, CSMD1, CTCF, CYBA, CYP3A5, DLC1, DNMT3A, DPYD, EIF2AK3, ELN, EMSY, EPHA5, EPPK1, ERRFI1, ETV6, EWSR1, FANCD2, FAP, FGF23, FGFR1, FMR1, FOXA1, FXR1, GKN2, GNAS, GPC3, H1-2, H2BC11, H3-3A, HOXA13, HSPA8, IDH1, IGSF10, IMPG1, ITK, JAK1, KDM3B, KRAS, LAMA2, LRP5, MAGOH, MDM2, MEF2C, MMP2, MSH2, MSH3, MTHFR, MUTYH, MYO3A, NCOR2, NF2, NLRC3, NSD3, NTM, NTRK1, OPCML, PABPC1, PAX7, PDE4DIP, PDK1, PIK3R3, PLK1, PMS2, POLD1, PPP1R17, PRKCB, PTGS1, PTPRK, RAD50, RANBP2, RET, RHOH, RPL22, RUNX1, SBDS, SETDB1, SI, SLIT1, SLX4, SOD2, SRC, SRD5A2, SUCLG1, TAF1L, TCF4, TGFBR1, TGFBR2, TLR4, TMPRSS2, TPR, TSC2, TSHZ2, TYR, USP6, XPC, ZIC3

Column: Table_1.xlsx-Supplementary_Table_1-Unnamed_1
Caption: which covers ~ 1.5 Mbp of the genome and targets 1,021 cancer-related genes ( **Supplementary Table 1**)  Click here for additional data file
Genes (118): ABCB1, ABL2, ACTG2, ADGRA2, AFF4, AGO3, ANKRD30B, ARHGAP35, ARID1A, ATIC, AXIN1, BCL11B, BCL2L11, BIRC3, BLM, BRCA1, BUB1, CACNA1E, CASP8, CBR3, CD5L, CDH1, CDKN2C, CHD4, CLCC1, CNTNAP1, COL26A1, CREB3L1, CSMD3, CTNNA1, CYP19A1, DCC, DMD, DRGX, EGFR, EPHB2, EPS15, ESR1, EZR, FANCG, FASLG, FGF3, FGFR2, FN1, FOXL2, FYN, GLB1L3, GRIN2A, H1-3, H2BC12, H3-5, HOXA3, HSPD1, IDH2, IKBKE, ING1, ITSN1, JAK2, KEL, KMT2C, LCP1, LRP1B, LRP6, MAML2, MDM4, MGA, MMP11, MSH6, MTRR, MYC, NAP1L1, NCSTN, NOD1, NOTCH1, NTRK2, NTRK3, OR11G2, PABPC3, PBX1, PDGFB, PHF6, PIP5K1A, PLXNA1, POLE, PPARG, PPP2R1A, PRKCI, PTGS2, PTPRO, RAD51, RASA1, RHEB, RHOT1, RPTOR, SCUBE2, SDHA, SF1, SIN3A, SLIT2, SMAD2, SOS1, SRGAP1, STAG2, SUCLG2, TAL1, TCL1A, TGFBR3, TLX3, TMEM127, TPM3, TRAF5, TSHZ3, TYRP1, USP8, VEGFA, WIPF1, XRCC1, ZNF217

Column: Table_1.xlsx-Supplementary_Table_1-Unnamed_2
Caption: which covers ~ 1.5 Mbp of the genome and targets 1,021 cancer-related genes ( **Supplementary Table 1**)  Click here for additional data file
Genes (116): ABCC1, ACVR1B, ACVR2A, AHNAK, ANKRD36B, ARID1B, ARID4B, ATP12A, AXIN2, BCL2A1, BMPR1A, BMPR2, BRAF, BRCA2, CADM2, CBFB, CDA, CDK12, CEBPA, CHD6, CLDN18, CNTNAP5, CSNK1A1, CTNNB1, CYP1B1, DDX3X, DNAH6, DTX1, EIF3A, ELAC2, EPC1, EPHB6, ERBIN, EXT1, F8, FANCM, FAT3, FGF4, FGFR1, FGFR3, FNDC4, FOXP1, FZD1, GLI1, GPX1, H1-4, H2BC17, HCLS1, HDAC1, HOXA9, HSPH1, IFNG, IKZF1, INHBA, JAK3, JARID2, KIF5B, KNSTRN, LEF1, LRRC7, LRTM3, MAML3, MAP2K1, MED12, MIB1, MN1, MPL, MUC5B, MYCL, NAV3, NDRG1, NOS3, NOTCH2, NUMA1, OR2T4, PAG1, PALB2, PC, PDILT, PIK3CA, PKD1L2, PLXNB2, POT1, PPP6C, PRKDC, PTK2, PTPRT, RAD51B, RAF1, RASGRP1, RHOA, RIT1, RSPO2, SDHAF2, SEC31A, SF3A1, SLC16A1, SMAD3, SMAD4, SOX10, SRGAP3, STAT3, SULT1A1, TBL1XR1, TCP11, TGM2, TMEM132D, TMPRSS2, TRERF1, TTF1, U2AF1, VDAC2, VHL, WNK1, YBX1, ZNF384

Column: Table_1.xlsx-Supplementary_Table_1-Unnamed_3
Caption: which covers ~ 1.5 Mbp of the genome and targets 1,021 cancer-related genes ( **Supplementary Table 1**)  Click here for additional data file
Genes (119): ABCC11, ACVRL1, AKAP9, AKT1, APEX1, ARID2, ARNT, ATP11B, AXL, BCL2L11, BNC2, BRAF, BRCA1, CAMTA1, CBL, CCNA1, CDH11, CDK4, CHD8, CHEK1, CILK1, CLP1, COL1A1, CRLF2, CSNK1G3, CUL3, CYP1A1, DDX5, DNAJC11, DUSP22, EIF4G3, EME2, EPHA1, ERBB2, ERCC2, EXT2, FAM131B, FAS, FAT4, FGF6, FGFR2, FGFR4, FOXA2, FUBP1, G3BP1, GLI2, GRB7, H2AC6, H3C2, HCN1, HDAC4, HOXC13, IFNGR1, IKZF2, INPP4A, KALRN, KDM5A, KLB, LGALS8, LRRK2, MAP2K2, MAP3K13, MEN1, MIOS, MLH1, MNDA, MRE11, MYB, MYCN, NBPF1, NCOA4, NEB, NOTCH3, NQO1, NUP107, NUTM1, OR4A15, PAK1, PAX5, PCDH18, PER1, PIK3CB, PKHD1, PMS1, POLQ, PPM1D, PRAM1, PRRX1, PTPN13, PTPRU, RAD51C, RBL1, RET, RICTOR, RNF213, RSPO3, SDHB, SEMA3A, SF3A3, SLC1A2, SMARCA4, SMC1A, SOX17, SRSF2, STK11, SUZ12, TBX15, TEC, THBS1, TNFAIP3, TNN, TRIM24, TTL, UBE2D2, VEZF1, WNT5A, WT1, YY1AP1, ZNF521

Column: Table_1.xlsx-Supplementary_Table_1-Unnamed_4
Caption: which covers ~ 1.5 Mbp of the genome and targets 1,021 cancer-related genes ( **Supplementary Table 1**)  Click here for additional data file
Genes (119): ABCC2, ADAM29, AKT2, ALB, APOBEC3B, ASCL4, ASXL1, ATP1A1, B2M, BCL3, BPTF, BRCA1, BRD4, C1QA, CAPN7, CCNB3, CCND1, CDH18, CDK6, CHD9, CHEK2, CLSPN, COL2A1, CRNKL1, CSNK2A1, CYLD, CYP2A13, DEK, DNM2, DYSF, ELF1, EP300, EPHA4, ERBB3, ESR2, EZH2, FAM135B, FAT1, FCGR1A, FGFR3, FH, FKBP5, FOXO3, G3BP2, GAB2, GLI3, GRM3, H2AC11, H4C9, HDAC9, HGF, HOXD11, IFITM1, IGF1R, IKZF3, INPP5D, KAT6A, KDM5C, KLF4, LIFR, LYN, MAP2K4, MAPK3, MET, MKI67, MLH3, MNX1, MS4A1, MYBL2, MYD88, NCAM2, NFATC4, NOTCH2, NOTCH4, NR1I2, NUP210, OR4C6, PAK3, PBRM1, PCLO, PGR, PIK3CG, PLAC8, PMS2, POLR2B, PRDM1, PRKAR1A, PRX, PTPN2, RAB35, RAD51D, RECQL4, RINT1, ROBO1, ROS1, RUNX1T1, SDHC, SEMA3E, SF3B1, SLC22A16, SMARCB1, SMC1B, SPEN, SRSF7, SUFU, SVEP1, TBX22, TENM3, THBS2, TNPO1, TOP1, TRIM58, TUBA3C, UBR5, VIM, WSCD2, XPO1, ZBTB16, ZNF638

Column: Table_1.xlsx-Supplementary_Table_1-Unnamed_5
Caption: which covers ~ 1.5 Mbp of the genome and targets 1,021 cancer-related genes ( **Supplementary Table 1**)  Click here for additional data file
Genes (116): ABCG2, ADAMTS5, ADGRL2, AKT3, AMER1, AMOT, ARAP3, ASH1L, ATM, ATP2B3, BAP1, BCL9, BRCA2, BRD2, C1S, CARD11, CCND2, CCT3, CD74, CDH23, CDK8, CHFR, CIC, CLTC, COL5A1, CRTC1, CTLA4, CYP2C19, DAXX, DHX35, DNMT1, EBF1, ELF3, ELOC, EPAS1, EPHA7, ERBB4, ETS1, FAT2, FCGR2B, FLCN, FLG, FOXQ1, GABRA6, GALNT12, GMPS, GSK3B, H2AC16, HECW1, HLF, HNF1A, HOXD13, IFITM3, IL1RAPL1, IL7R, INPPL1, KAT6B, KDM6A, KIF5B, KLHL6, LZTS1, MAP3K1, MCC, MITF, MPO, MRTFA, MSH2, MYH10, NBN, NCF2, NFE2L2, NPM1, NR2F2, NTRK1, NUP98, OR5L2, PCK1, PCSK6, PHF1, PIK3R1, PLAG1, POM121, PRDM16, PRKN, PSG2, PTCH1, PTPRB, RAC1, RAF1, REL, RNASEL, ROBO2, RSPO2, RUNX2, SDHD, SEMA6A, SFPQ, SLC67A1, SMARCE1, SMURF2, SPOP, SSX1, SYK, SYNCRIP, TERT, THRAP3, TOP2A, TOP2B, TRIO, TUBB3, UGT1A1, WASF3, WWOX, XRCC2, ZC3H11A, ZNF750

Column: Table_1.xlsx-Supplementary_Table_1-Unnamed_6
Caption: which covers ~ 1.5 Mbp of the genome and targets 1,021 cancer-related genes ( **Supplementary Table 1**)  Click here for additional data file
Genes (116): ABRAXAS1, ACACA, ADCY1, ALK, ANGPT1, ARFGEF1, ASMTL, ATR, BARD1, BAZ2B, BCLAF1, BRD3, BRD4, C3orf70, CASP1, CCND3, CCT5, CDK13, CDKN1A, CHI3L1, CNOT3, COL5A2, CREBBP, CRYBG3, CTNNA2, CYP2C8, DDR1, DHX9, DOCK2, ECT2L, EGFR, ELF4, EPCAM, EPHB1, ERCC1, ETV1, FBXW7, FCRL4, FLI1, FLT1, FRG1, GATA2, GATA3, GNA12, GSTM5, H2AC17, HERC2, HMCN1, HOXB13, HSD3B1, IGF2, IL21R, INPP4B, IRF4, KCNJ5, KDR, KIT, KLK1, LPP, MACF1, MAPK1, MCM3, MLH1, MSH3, MSH4, MYH11, NCF4, NCOR1, NFE2L3, NR4A2, NRAS, NTRK2, NUTM2A, OBSCN, OR6F1, PARP1, PCSK7, PDCD1LG2, PIK3C2A, PIK3R2, PLCB1, POM121L12, PREX2, PSIP1, PTCH2, PTPRD, RAC2, RARA, RELN, RNF43, ROBO3, RXRA, SERP2, SERPINB3, SGCZ, SLC22A2, SLC34A2, SMO, SNCAIP, SPRR3, STAG1, SYNE1, TBX3, TCERG1, TFDP1, TJP1, TP53, TP53BP1, TRPC5, TUSC3, UMPS, WDR90, WWP1, XRCC3, ZFP36L1, ZNF804B

Column: Table_1.xlsx-Supplementary_Table_1-Unnamed_7
Caption: which covers ~ 1.5 Mbp of the genome and targets 1,021 cancer-related genes ( **Supplementary Table 1**)  Click here for additional data file
Genes (116): ACIN1, AFF1, ANK3, APC, ARFGEF2, ASPM, ATRX, BBS9, BCL2, BCORL1, BRIP1, BRSK1, CASQ2, CCNE1, CCT6B, CDKN1B, CHD1, CHN1, CNOT4, COL5A3, CRKL, CSF1, CTNND1, CYP2D6, DDR2, DIAPH1, DOCK7, EEF1A1, ELL, EML4, EPHA2, EPHB4, ERCC3, ETV5, FANCA, FCGR2A, FGF10, FLNC, FLT3, FRMPD4, GFRAL, GNA11, GNA13, GSTP1, HEY1, HNRNPDL, HRAS, HSD3B2, IGF2R, IL6, IRF2, IRF6, KCNQ2, KEAP1, KRTAP5-5, LRP2, LSMEM1, MAD1L1, MAML2, MAX, MDH2, MLH3, MLLT3, MSH6, MSN, MYH14, NCK1, NDUFA13, NIN, NRP2, NSD1, NTRK3, OGDH, P2RY8, PASK, PDCD1, PDGFRA, PIK3C2B, PLCG1, PMS1, POTEG, PRF1, PSMB1, PTEN, PTPRF, RAD21, RB1, RFC1, ROCK1, ROS1, RYR1, SERPINA7, SERPINB4, SH3PXD2A, SLC22A3, SNTG1, SOX2, SPSB4, STAT1, TAF1, TCF12, TCF7L2, TENT5C, TERT, TFDP2, TLE1, TP63, TP73, TRRAP, TXNIP, UPF3B, WDTC1, WWP2, ZFHX3, ZFP36L2, ZNF814

Column: Table_1.xlsx-Supplementary_Table_1-Unnamed_8
Caption: which covers ~ 1.5 Mbp of the genome and targets 1,021 cancer-related genes ( **Supplementary Table 1**)  Click here for additional data file
Genes (114): ACTB, AFF2, ANKRD27, AR, ARHGAP26, ASTN1, AURKA, BCAS1, BCL2L1, BCR, BRINP3, BRWD1, BTK, C8orf34, CBLB, CD22, CD274, CDKN2A, CHD1L, CIITA, CNTN1, COPS2, CSF1R, CSF3R, CUX1, CYP3A4, DICER1, DIS3L2, DOT1L, EGR3, ELMO1, EPHA3, EPOR, ERG, ETV6, FANCC, FCGR3A, FGF14, FLT4, FMN2, FUS, GIGYF1, GNAQ, GNG2, GUSB, H2BC5, HIP1, HOXA11, HSP90AA1, HSP90AB1, IGLL5, IL6ST, IRS2, ITGB3, KDM2B, KIT, KMT2A, L3MBTL1, LRP4, MAGI2, MCL1, MECOM, MET, MLLT6, MSR1, MTOR, MYH9, NCOA2, NF1, NKX3-1, NRXN1, NSD2, NTHL1, OMD, P4HB, PAX3, PDCD11, PDGFRA, PDGFRB, PIK3C2G, PLCG2, PMS2, POU2AF1, PRKAA1, PSMB5, PTPN11, PTPRJ, RAD54B, RBM10, RGS3, RPGR, RPS6KB1, RYR2, SETBP1, SETD2, SHH, SLCO1B3, SNX29, SOX9, SPTA1, STAT5A, TAF15, TCF3, TET2, TFE3, TLL2, TPM3, TSC1, TSHR, TYMS, USH2A, XBP1, ZFPM2, ZMAT3
